Paper: PMC11545860
Source: Rummagene, which extracts columns of genes from supplementary tables. Genes are given as human symbols even where the study used another organism, and not in the table's order.

Column: ijms-25-11525.nxml-Table_2-Unnamed_0
Genes (5): SYNE2, SUN1, SYNE4, SYNE1, SUN2
